Paper: PMC11869339
Gene lists read by software from the paper's tables and supplementary files (Rummagene). Names were converted to human gene symbols, whatever the organism studied; row order is not kept.

Column: IRNF_A_2471568_SM4242.xlsx-Sheet1-Unnamed_3
Genes (49): C1QA, C1QB, C1QBP, C1QC, C1S, C2, C3, C3AR1, C4A, C4B, C4BPA, C4BPB, C5, C5AR1, C5AR2, C6, C7, C8A, C8B, C8G, C9, CALR, CD46, CD55, CD59, CD93, CFB, CFD, CFH, CFI, CFP, CLU, CPB2, CPN1, CPN2, CR1L, CR2, CRP, FCN1, FCN2, ITGAM, ITGAX, ITGB2, MASP1, MASP2, MBL2, SERPING1, VSIG4, VTN
